Paper: PMC11312281
Gene lists read by software from the paper's tables and supplementary files (Rummagene). Names were converted to human gene symbols, whatever the organism studied; row order is not kept.

Column: foods-13-02425.nxml-Table_1-Sample_Code
Genes (15): PSMD1 RPS16 RPS24 RPS15 RPS21 RPS17 RPS18 RPS23 RPS5 RPS19 RPS13 RPS26 RPS27 RPS20 RPS25
